Paper: PMC4357271
Source: Rummagene, which extracts columns of genes from supplementary tables. Genes are given as human symbols even where the study used another organism, and not in the table's order.

Column: v1.xml-TABLE_1-Gene
Genes (16): LAMB1 PARD3 NOD2 MUC19 GNA12 HNF4A ECM1 VDR ERRFI1 MAGI2 MUC3A PTPN2 ITLN1 CDH1 MYO9B PTGER4
